Paper: PMC10978884 (part 2 of 3)
Source: Rummagene, which extracts columns of genes from supplementary tables. Genes are given as human symbols even where the study used another organism, and not in the table's order.

Column: 41598_2024_56328_MOESM2_ESM.xlsx-CACO-2-gene_name
Genes (1030): AAMP, AARS1, AATF, ABCD3, ABCF1, ABRACL, ACAA1, ACAA2, ACAT1, ACAT2, ACLY, ACO2, ACOT7, ACSL3, ACSL4, ACTA2, ACTBL2, ACTG1, ACTL6A, ACTL8, ACTN1, ACTN2, ACTN3, ACTN4, ACTR2, ACTR3, ADAR, ADCYAP1, ADH5, ADSS2, AGPS, AGR2, AGR3, AHCY, AHSA1, AHSG, AIFM1, AIMP2, AK1, AKR1C3, AKR7L, ALB, ALDH18A1, ALDH1A1, ALDH1B1, ALDH2, ALDH3A2, ALDH7A1, ALDOA, ALDOC, ALKBH3, ALYREF, ANKRD35, ANP32A, ANP32B, ANXA11, ANXA2, ANXA3, ANXA5, ANXA6, ANXA7, AP2A2, AP2M1, APEH, APEX1, APMAP, APOA1, APOBEC3A, APOE, APRT, ARCN1, ARF1, ARF5, ARHGDIA, ARPC1B, ARPC2, ARPC3, ARPC4, ARPC5, ARPC5L, ASNS, ATAD2, ATIC, ATP1A1, ATP1A2, ATP1A3, ATP1B1, ATP2A2, ATP4A, ATP5F1A, ATP5F1B, ATP5F1C, ATP5MF, ATP5PB, ATP5PD, ATP5PO, ATP6V1A, ATP6V1E1, ATP6V1G1, BANF1, BAX, BCAS2, BICD1, BIRC7, BLVRB, BOP1, BRIX1, BSG, BTF3, BYSL, BZW1, BZW2, C16orf89, C9orf153, CACYBP, CALM1, CALR, CANX, CAP1, CAPZA1, CAPZA2, CAPZB, CBX3, CCAR2, CCDC51, CCDC88A, CCT2, CCT3, CCT4, CCT5, CCT6A, CCT6B, CCT7, CCT8, CD9, CDC42, CDK1, CDK6, CDV3, CEP55, CES1, CFL1, CFL2, CGN, CHCHD3, CHD4, CHD5, CHORDC1, CIAO1, CIRBP, CKAP4, CKB, CKS1B, CLIC1, CLTC, CLTCL1, CMAS, CNBP, CNIH4, CNN2, CNPY2, COIL, COPA, COPB1, COPB2, COPG1, CORO1C, COTL1, COX7A2, CPNE1, CPNE3, CRYZ, CSE1L, CSNK2A1, CSNK2A2, CSNK2B, CSRP1, CSTF2, CTDSPL, CTNNA1, CTNNA2, CTNNBL1, CTNND1, CTSD, CTTN, CWC27, CYB5R3, CYCS, DAG1, DAZAP1, DBN1, DDAH1, DDOST, DDT, DDX1, DDX10, DDX17, DDX18, DDX19A, DDX21, DDX27, DDX39A, DDX39B, DDX3X, DDX3Y, DDX46, DDX47, DDX5, DDX50, DDX54, DDX6, DEUP1, DFFA, DHCR7, DHX15, DHX8, DHX9, DKC1, DLAT, DNAJA1, DNAJB1, DNAJB11, DNAJC7, DPYSL2, DRG1, DSTN, DTD1, DYNC1LI2, DYNLRB1, EBNA1BP2, ECHS1, EDF1, EEF1A2, EEF1B2, EEF1D, EEF1G, EEF2, EFHD2, EFTUD2, EIF2A, EIF2S1, EIF2S2, EIF2S3, EIF3A, EIF3B, EIF3E, EIF3F, EIF3G, EIF3I, EIF3M, EIF4A1, EIF4A2, EIF4A3, EIF4E, EIF4G1, EIF4G2, EIF5, EIF6, ELAVL1, EMC2, EMG1, ENO1, ENO2, ENO3, EPCAM, EPRS1, ERO1A, ERP29, ESD, ESRP1, ETF1, ETFA, ETFB, EWSR1, EXOC3L4, EZR, FABP1, FAM168B, FANCM, FARP2, FARSA, FASN, FBL, FBLL1, FBXO2, FH, FKBP4, FLNA, FLNB, FLNC, FLOT1, FLOT2, FN1, FSCN1, FUBP1, FUBP3, FUS, G3BP1, G6PD, GALM, GALNTL5, GANAB, GAPDH, GARS1, GART, GDI1, GDI2, GFAP, GFPT1, GLO1, GLRX3, GLS, GLUD1, GLUD2, GMPS, GNA12, GNAI3, GNAL, GNAO1, GNAS, GNB1, GNL3, GNPDA2, GOT1, GOT2, GPI, GSN, GSPT1, GSTO1, GSTP1, GTPBP4, H1-2, H1-4, H1-5, H2AC14, H2AZ2, H2BC1, H2BC21, H2BC9, H3-3A, H3-5, H3C1, H3C15, H4C1, HADH, HADHA, HADHB, HAND2, HBB, HBE1, HBG1, HDAC2, HEATR1, HEYL, HGD, HIGD1C, HMGA2, HMGB1, HMGB2, HMGCS1, HNRNPA0, HNRNPA1, HNRNPA1L2, HNRNPA2B1, HNRNPA3, HNRNPAB, HNRNPC, HNRNPCL1, HNRNPD, HNRNPDL, HNRNPF, HNRNPH1, HNRNPH2, HNRNPH3, HNRNPK, HNRNPL, HNRNPM, HNRNPR, HNRNPU, HNRNPUL1, HNRNPUL2, HP1BP3, HPDL, HPRT1, HRAS, HSD17B10, HSD17B12, HSD17B4, HSDL2, HSP90AA1, HSP90AB1, HSP90B1, HSPA1B, HSPA1L, HSPA2, HSPA4, HSPA4L, HSPA5, HSPA6, HSPA8, HSPA9, HSPD1, HSPE1, HSPH1, HYOU1, IARS2, IDH1, IDH3B, IDO1, IFIH1, IGF2BP1, IGF2BP2, IGF2BP3, ILF2, ILF3, IMMT, IMP3, IMPDH2, IPO5, IPO7, ISG20, ITGAE, ITGB1, ITIH2, JPT1, JPT2, JUP, KARS1, KATNAL2, KCNN4, KCTD9, KHSRP, KIF15, KIF5B, KPNA2, KPNB1, KRR1, LAD1, LAMC1, LAP3, LASP1, LBR, LCP1, LDHA, LDHAL6A, LDHAL6B, LDHB, LDHC, LGALS3, LIMA1, LMAN1, LMNA, LMNB1, LMNB2, LOXL1, LPO, LRPPRC, LRRC59, LSM3, LTF, MACROH2A1, MACROH2A2, MAK16, MAP6D1, MAPK8, MAPRE1, MARS1, MATR3, MCM2, MCM3, MCM4, MCM5, MCM6, MCM7, MDH1, MDH2, ME1, MESD, MGMT, MIF, MLEC, MMP10, MPST, MRPS27, MRPS7, MRTO4, MSN, MT-CO2, MTHFD1, MTHFD2, MYBBP1A, MYDGF, MYEF2, MYH10, MYH11, MYH14, MYH3, MYH4, MYH6, MYH7, MYH7B, MYH8, MYH9, MYL12A, MYL6, MYL6B, MYL9, MYO1C, MYO1D, NACA, NAMPT, NAP1L1, NAP1L4, NARS1, NAT10, NAV3, NDUFA9, NDUFS8, NES, NGDN, NHERF1, NHP2, NIFK, NIT2, NLRP9, NME1, NME2, NMT1, NOC2L, NOC4L, NOL10, NOL11, NOL6, NOLC1, NONO, NOP2, NOP56, NOP58, NPEPPS, NPM1, NPM3, NSA2, NSFL1C, NSUN2, NUCLEOLIN, NUDT1, NUDT21, NUMA1, NUP107, NUP133, NUP155, NUP214, NUP35, NUP37, NUP50, NUP85, NUP93, NUTF2, OAT, ODAD3, OLA1, OSTC, OTUB1, P4HB, PA2G4, PABPC1, PABPC1L, PABPC1L2A, PABPC3, PABPC4, PABPN1, PACS2, PAFAH1B2, PAFAH1B3, PAICS, PAK2, PARK7, PARP1, PBDC1, PCBP1, PCBP2, PCBP3, PCK2, PCMT1, PCNA, PDCD11, PDCD6, PDHB, PDIA3, PDIA4, PDIA6, PDLIM1, PES1, PEX7, PFDN4, PFKL, PFKP, PFN1, PGAM1, PGAM4, PGD, PGK1, PGK2, PHB1, PHB2, PHF5A, PHGDH, PICALM, PKLR, PKM, PKP2, PLIN3, PLPBP, PLS1, PLS3, PNN, PNP, POLDIP2, POLDIP3, POLK, POLR2G, POR, POTEE, POTEF, POTEJ, PPA1, PPAN, PPIA, PPIAL4H, PPIB, PPIG, PPIL1, PPM1G, PPME1, PPP1CA, PPP1CB, PPP1CC, PPP2CB, PPP2R1A, PPP2R1B, PRCP, PRDX1, PRDX2, PRDX3, PRDX4, PRDX5, PRDX6, PRKCSH, PRPF19, PRPF40A, PRPF8, PRPH, PSAP, PSMA2, PSMA3, PSMA4, PSMA5, PSMA6, PSMA7, PSMA8, PSMB1, PSMB2, PSMB4, PSMB6, PSMC2, PSMC3, PSMC6, PSMD1, PSMD11, PSMD2, PSMD3, PSME1, PSME2, PSPC1, PTBP1, PTBP3, PTTG1IP, PUF60, PWP2, PYCR1, PYGL, PYM1, QARS1, RAB10, RAB12, RAB14, RAB15, RAB18, RAB1A, RAB1B, RAB33B, RAB37, RAB39A, RAB39B, RAB3C, RAB3D, RAB3GAP2, RAB4B, RAB5C, RAB6A, RAB6B, RAB7A, RAB8A, RAB8B, RAC2, RACK1, RAD21, RAD23B, RAE1, RALY, RALYL, RAN, RANBP1, RANGAP1, RAP1B, RARS1, RBBP7, RBM14, RBM18, RBM25, RBM3, RBM39, RBM8A, RBMX, RBMXL2, RBMXL3, RCC1, RDX, REEP6, REV1, REXO2, RHOA, RHOXF1, RIOX1, RNASE10, RNH1, ROCK2, RPA3, RPF1, RPF2, RPL10, RPL12, RPL13, RPL13A, RPL14, RPL15, RPL18, RPL18A, RPL21, RPL22, RPL23, RPL24, RPL27A, RPL29, RPL3, RPL30, RPL32, RPL36, RPL4, RPL5, RPL6, RPL7, RPL7L1, RPL8, RPLP1, RPLP2, RPN1, RPN2, RPRD1B, RPS10, RPS11, RPS12, RPS13, RPS14, RPS15, RPS16, RPS17, RPS18, RPS19, RPS2, RPS24, RPS25, RPS26, RPS27, RPS28, RPS3, RPS3A, RPS4X, RPS5, RPS7, RPS8, RPS9, RPSA, RRBP1, RRP1, RRP7A, RRP8, RRP9, RRS1, RSF1, RSL1D1, RSL24D1, RTCB, RTRAF, RUVBL1, RUVBL2, S100A10, S100A11, S100A14, SAE1, SAFB, SAFB2, SAMHD1, SAMM50, SAR1A, SAR1B, SARNP, SARS1, SDHA, SEC13, SEC24C, SEPTIN2, SEPTIN7, SEPTIN9, SERPINB1, SERPINH1, SET, SETSIP, SF1, SF3A1, SF3A3, SF3B1, SF3B2, SF3B3, SF3B5, SF3B6, SFPQ, SFXN1, SFXN3, SGTA, SHMT1, SHMT2, SIGLEC16, SIGMAR1, SIX6, SKP1, SLC1A3, SLC1A5, SLC25A13, SLC25A3, SLC25A31, SLC25A4, SLC25A5, SLC25A6, SLC2A1, SLC2A14, SLC2A3, SLC3A2, SLC7A5, SMARCA1, SMARCA5, SMC1A, SMC3, SMU1, SND1, SNRNP200, SNRNP40, SNRNP70, SNRPB, SNRPD1, SNRPD2, SNRPD3, SNRPE, SNRPF, SNW1, SOD1, SPR, SPTAN1, SPTBN1, SQSTM1, SRP14, SRPRB, SRRT, SRSF1, SRSF10, SRSF3, SRSF5, SRSF6, SRSF7, SRSF9, SSB, SSBP1, SSR3, SSRP1, SSX3, ST13, STARD10, STAU1, STIP1, STK24, STOML2, STRAP, STRBP, SUB1, SUCLG1, SUGT1, SUMF2, SUMO3, SURF4, SYNCRIP, TAF15, TAGLN, TAGLN2, TAGLN3, TALDO1, TARDBP, TARS1, TBC1D8B, TBCA, TBL3, TC2N, TCOF1, TCP1, TECR, TEP1, TFAM, TFRC, TGM2, THOC3, TIA1, TIGAR, TK1, TKT, TLN1, TMED4, TMED9, TMEM97, TMOD3, TMPO, TMX1, TNPO1, TOMM22, TOMM40, TOMM7, TPD52L2, TPI1, TPM1, TPM3, TPM4, TPR, TPT1, TRA2A, TRA2B, TRAP1, TRIM28, TSSK4, TTC1, TUBA1A, TUBA1C, TUBA3D, TUBA4A, TUBB, TUBB1, TUBB2A, TUBB3, TUBB4A, TUBB4B, TUBB6, TUBB8, TUFM, TXNDC5, U2AF2, UBA1, UBA2, UBA7, UBE2C, UBE2M, UBE2N, UBE2V1, UBE2V2, UBE2Z, UGDH, UPF1, UQCRC1, UQCRH, USP5, USP7, UTP14A, UTP14C, UTP15, UTP18, UTP4, VAPA, VARS1, VAT1, VCL, VCP, VDAC1, VDAC2, VDAC3, VIL1, VIM, VPS26A, VTN, WARS1, WDPCP, WDR1, WDR3, WDR36, WDR43, WDR75, XPNPEP1, XPO1, XRCC5, XRCC6, XRN1, XRN2, YAP1, YBX1, YBX3, YWHAB, YWHAE, YWHAG, YWHAH, YWHAQ, YWHAZ, ZFR, ZNF326, ZNF783, ZYX

Column: 41598_2024_56328_MOESM2_ESM.xlsx-Monocytes-gene_name
Genes (1325): A2M, AARS1, ABHD10, ABHD14B, ABRACL, ACAA1, ACAA2, ACADS, ACADVL, ACAT1, ACAT2, ACLY, ACO2, ACOXL, ACSL1, ACSL3, ACSL4, ACSL5, ACTA1, ACTA2, ACTBL2, ACTG1, ACTN1, ACTN2, ACTN3, ACTN4, ACTR1A, ACTR1B, ACTR2, ACTR3, ACTR3B, ADAM21, ADD1, ADGRE5, ADH5, ADISSP, ADSS2, AFP, AGBL4, AGK, AHCY, AHSA1, AHSG, AIF1, AIFM1, AIFM2, AIMP1, AK2, AK3, AKR1A1, AKR1B1, AKR7A2, AKR7L, ALAD, ALB, ALCAM, ALDH16A1, ALDH1A1, ALDH2, ALDH3A2, ALDH9A1, ALDOA, ALDOC, ALOX12, ALOX5, ALYREF, ANKRD12, ANP32A, ANP32B, ANP32E, ANPEP, ANXA1, ANXA11, ANXA2, ANXA4, ANXA5, ANXA6, ANXA7, AP1B1, AP1G1, AP1M1, AP1S2, AP2A1, AP2A2, AP2B1, AP3S1, APBB1IP, APEH, APEX1, APMAP, APOBR, APOC3, APOE, APRT, ARAP1, ARF1, ARF4, ARF5, ARF6, ARHGAP1, ARHGAP45, ARHGDIA, ARHGDIB, ARHGEF1, ARL6IP5, ARL8B, ARPC1A, ARPC1B, ARPC2, ARPC3, ARPC4, ARPC5, ARRB1, ASAH1, ASAP2, ASH1L, ATAD2, ATG3, ATIC, ATOX1, ATP12A, ATP1A1, ATP1A2, ATP1A3, ATP1B3, ATP2A2, ATP2A3, ATP4A, ATP5F1A, ATP5F1B, ATP5F1C, ATP5F1D, ATP5MF, ATP5PB, ATP5PD, ATP5PF, ATP5PO, ATP6V0D1, ATP6V1A, ATP6V1B1, ATP6V1B2, ATP6V1E1, ATP6V1G1, AZU1, B2M, BANF1, BASP1, BAX, BCL2L13, BICD1, BID, BIN2, BKGD, BLMH, BLVRA, BLVRB, BSG, BTAF1, C3, CA2, CAB39, CABLES1, CALM1, CALR, CALU, CAMK1, CAND1, CANX, CAP1, CAPG, CAPN1, CAPN2, CAPNS1, CAPNS2, CAPRIN2, CAPZA1, CAPZA2, CAPZB, CASP1, CASP12, CAST, CAT, CAVIN2, CBR1, CBX1, CBX3, CCAR2, CCDC180, CCT2, CCT3, CCT4, CCT5, CCT6A, CCT7, CCT8, CD14, CD36, CD44, CD47, CD48, CD9, CDA, CDC37, CDC42, CDV3, CELF2, CEMIP2, CEP250, CES1, CFAP144, CFL1, CFL2, CHCHD3, CHMP4B, CHRNA5, CIMAP2, CKAP4, CKM, CLIC1, CLPB, CLTC, CLTCL1, CLU, CMTM6, CNBP, CNDP2, CNN2, CNPY2, COASY, COL6A1, COLGALT1, COMT, COPA, COPB1, COPB2, COPE, COPG1, CORO1A, CORO1C, CORO7, COTL1, COX4I1, COX5A, COX6B1, COX7A2, COXFA4, COXFA4L3, CPNE1, CPNE4, CPNE6, CPNE7, CPPED1, CPT1A, CREG2, CRKL, CRMP1, CS, CSK, CSNK2A3, CSRP1, CTSB, CTSD, CTSG, CTSH, CTSL, CTSS, CTSZ, CUTA, CXCL5, CYB5B, CYB5R3, CYBB, CYCS, CYFIP1, CYFIP2, CYP2C18, CYP2C8, CYRIA, CYRIB, DAD1, DAZAP1, DBI, DBNL, DCD, DCLK3, DCPS, DCTN2, DCXR, DDOST, DDT, DDX1, DDX17, DDX21, DDX39A, DDX39B, DDX3X, DDX3Y, DDX46, DDX5, DDX6, DECR1, DEFA1, DEK, DES, DHRS7, DHX15, DHX9, DIAPH1, DLAT, DLD, DLST, DNAJB1, DNAJB11, DNM1L, DNM2, DNM3, DOCK2, DOK3, DPP3, DPP7, DPYSL2, DPYSL3, DRC12, DRG1, DSTN, DYNC1LI1, DYNLL1, DYNLL2, ECH1, ECHDC1, ECHS1, ECI1, EEF1A1, EEF1B2, EEF1D, EEF1G, EEF2, EFHC2, EFHD1, EFHD2, EFTUD2, EHD1, EHD3, EHD4, EIF2S1, EIF2S2, EIF2S3, EIF3A, EIF3B, EIF3C, EIF3D, EIF3E, EIF3F, EIF3G, EIF3I, EIF3L, EIF3M, EIF4A1, EIF4A2, EIF4A3, EIF4G2, EIF4H, EIF5, EIF5AL1, EIF6, ELAVL1, ELMO1, ELMO2, ELOC, EMC3, EML4, ENO1, ENO2, ENO3, EPB41L3, EPX, ERAP1, ERLIN1, ERO1A, ERP29, ESD, ESYT1, ETFA, ETFB, ETHE1, EVL, EVPL, EVPLL, EWSR1, EZR, F11R, F13A1, F2, FABP5, FADD, FANCA, FANCM, FARP2, FBL, FBLL1, FBP1, FCER1G, FERMT3, FGA, FGB, FGG, FH, FHL1, FIGNL1, FIS1, FKBP1A, FKBP2, FLII, FLNA, FLNB, FLNC, FLOT2, FMNL1, FSCN1, FSIP1, FTH1, FTL, FUBP1, FUS, G3BP1, G6PD, GAA, GANAB, GAPDH, GARS1, GART, GBP1, GBP2, GC, GCA, GDI1, GDI2, GEMIN2, GIMAP1, GIMAP4, GLIPR2, GLO1, GLOD4, GLRX, GLS, GLUD1, GLUD2, GLUL, GMFG, GNA12, GNA13, GNAI1, GNAI2, GNAI3, GNAL, GNAO1, GNAQ, GNAS, GNAT1, GNAT3, GNB1, GNB2, GNB4, GNPDA1, GNPDA2, GNS, GOSR2, GOT2, GP1BA, GP1BB, GP9, GPC4, GPD2, GPI, GPX1, GPX4, GRB2, GRHPR, GRK3, GSN, GSR, GSS, GSTK1, GSTM2, GSTM3, GSTO1, GSTP1, GUSB, GZMK, H1-1, H1-3, H1-5, H2AC14, H2AC20, H2AX, H2AZ1, H2BC21, H2BC9, H3-3A, H3C1, H3C15, H4C1, HADH, HADHA, HADHB, HAUS4, HBA1, HBB, HBD, HBE1, HBG1, HCK, HCLS1, HDGF, HDHD2, HEBP2, HFE, HK1, HK2, HK3, HLA-A, HLA-B, HLA-C, HLA-DRA, HLA-DRB1, HLA-DRB3, HLA-DRB5, HLA-E, HMGB1, HMGB2, HMGCL, HMOX1, HMX3, HNRNPA0, HNRNPA1, HNRNPA1L2, HNRNPA2B1, HNRNPA3, HNRNPAB, HNRNPC, HNRNPCL1, HNRNPD, HNRNPDL, HNRNPF, HNRNPH1, HNRNPH2, HNRNPH3, HNRNPK, HNRNPL, HNRNPM, HNRNPR, HNRNPU, HNRNPUL1, HNRNPUL2, HP1BP3, HPCA, HPCAL1, HPRT1, HSD17B10, HSD17B4, HSDL2, HSP90AA1, HSP90AB1, HSP90B1, HSPA1B, HSPA1L, HSPA2, HSPA4, HSPA4L, HSPA5, HSPA6, HSPA8, HSPA9, HSPB1, HSPD1, HSPH1, HVCN1, HYOU1, ICAM1, IDH1, IDH2, IDH3A, IDH3B, IFI16, IFI30, IL16, IL1A, IL1B, IL1RN, ILF2, ILF3, ILK, IMMT, IMPDH2, INA, IPO5, IQGAP1, IQGAP2, ITGA2B, ITGA6, ITGAD, ITGAL, ITGAM, ITGAX, ITGB1, ITGB2, ITGB3, ITIH2, ITPR1, ITPR2, KATNAL2, KCTD12, KHDRBS1, KHSRP, KIF5B, KPNB1, KYNU, LAMP1, LAMP2, LAMTOR2, LAP3, LARS1, LASP1, LBR, LCK, LCP1, LCP2, LDHA, LDHAL6A, LDHAL6B, LDHB, LDHC, LGALS1, LGALS3, LIMS1, LMAN2, LMNA, LMNB1, LMNB2, LOC102724023, LPCAT2, LPGAT1, LPXN, LRRC59, LRRFIP1, LSM3, LSP1, LTA4H, LTF, LUC7L2, LYN, LYPLA1, LYPLA2, LYZ, M6PR, MACROH2A1, MAN2B1, MANF, MAP2K2, MAP2K3, MAP2K4, MAP2K6, MAP7D3, MAPK1, MAPRE1, MAPRE2, MARCKS, MARS1, MAT2B, MATR3, MBOAT7, MDH1, MDH2, ME2, MECP2, MIF, MMP9, MMRN1, MNDA, MOB1B, MOB4, MPDU1, MPO, MPP1, MPST, MRC1, MRPL51, MRTO4, MSL1, MSN, MT-CO1, MT-CO2, MTAP, MTCH2, MTHFD1, MTPN, MVP, MYADM, MYDGF, MYH10, MYH11, MYH14, MYH9, MYL1, MYL12A, MYL6, MYL6B, MYL9, MYO1E, MYO1F, MYO1G, NACA, NAGK, NAMPT, NAP1L1, NAP1L4, NAPA, NAPB, NAPRT, NARS1, NBEA, NCF2, NCF4, NDUFA13, NDUFA9, NDUFB11, NDUFS1, NDUFS3, NDUFS8, NDUFV1, NDUFV2, NEFH, NEFL, NEFM, NFKB1, NHERF1, NIBAN2, NIPSNAP3A, NIT2, NLGN2, NLRP8, NME1, NME2, NNT, NONO, NOP56, NOP58, NOSIP, NPC2, NPEPPS, NPM1, NSF, NSFL1C, NSUN2, NUCB1, NUCLEOLIN, NUDT21, NUDT22, NUP188, NUTF2, OGDH, OGFR, OSTF1, OTUB1, OXCT1, OXSR1, P4HB, PA2G4, PABPC1, PABPC1L, PABPC1L2A, PABPC3, PABPC4, PACSIN2, PADI4, PAFAH1B1, PAFAH1B2, PAICS, PAK1, PAK2, PAK3, PANK2, PARG, PARK7, PARP1, PARVB, PAXX, PBDC1, PCBP1, PCBP2, PCDHB16, PCLAF, PCNA, PDAP1, PDCD4, PDCD6, PDCD6IP, PDHB, PDIA3, PDIA4, PDIA6, PDLIM1, PDS5B, PDXK, PEA15, PEBP1, PECAM1, PEPD, PF4, PFDN2, PFKL, PFKP, PFN1, PGAM1, PGAM4, PGBD1, PGD, PGK1, PGK2, PGLS, PGM1, PGM2, PHB1, PHB2, PI4KA, PICALM, PIERCE2, PIK3R1, PIP, PIP4K2A, PITPNB, PKLR, PKM, PKN1, PLAUR, PLBD1, PLEK, PLEKHO2, PLG, PLIN3, PLS1, PLS3, PLXNA1, PLXNA3, PLXNA4, PMFBP1, PNP, POR, POTEE, POTEF, POTEI, PPA1, PPA2, PPARD, PPBP, PPFIA2, PPIA, PPIAL4A, PPIB, PPIF, PPP1CA, PPP1CB, PPP1R18, PPP1R7, PPP2CA, PPP2CB, PPP2R1A, PPP2R1B, PPP4C, PPP6C, PRDX1, PRDX2, PRDX3, PRDX4, PRDX5, PRDX6, PREP, PRG2, PRKACB, PRKAR1A, PRKCA, PRKCB, PRKCD, PRKCE, PRKCSH, PRKDC, PRPF19, PRPF40A, PRPF8, PRPH, PRPSAP1, PRPSAP2, PSAP, PSMA1, PSMA2, PSMA3, PSMA4, PSMA5, PSMA6, PSMA7, PSMA8, PSMB1, PSMB10, PSMB2, PSMB3, PSMB4, PSMB8, PSMB9, PSMC2, PSMC3, PSMC4, PSMC5, PSMC6, PSMD1, PSMD11, PSMD2, PSMD3, PSME1, PSME2, PSPC1, PSTPIP2, PTBP1, PTBP3, PTGES3, PTPA, PTPN1, PTPN6, PTPRC, PTPRE, PTTG1IP, PUF60, PURA, PXN, PYCARD, PYGB, PYGL, PYGM, PZP, QARS1, RAB10, RAB11B, RAB12, RAB14, RAB18, RAB1A, RAB1B, RAB27B, RAB2B, RAB30, RAB32, RAB33B, RAB35, RAB37, RAB39A, RAB39B, RAB3B, RAB3C, RAB3D, RAB43, RAB4A, RAB4B, RAB5C, RAB6A, RAB6B, RAB7A, RAB8A, RAB8B, RAC1, RAC2, RACK1, RAD23B, RALA, RALY, RAN, RANBP6, RAP1A, RAP1B, RAP2B, RASA3, RAX2, RBBP4, RBBP7, RBM14, RBM46, RBM8A, RBMX, RBMXL1, RBMXL2, RBMXL3, RCC2, RDX, REEP5, RGS10, RHOA, RHOC, RHOG, RIOX1, RNF13, RNH1, RNPEP, RO60, ROBO1, RP2, RPA3, RPGR, RPIA, RPL11, RPL12, RPL14, RPL17, RPL18, RPL18A, RPL22, RPL24, RPL27A, RPL29, RPL3, RPL30, RPL4, RPL5, RPL6, RPL7, RPL7A, RPL9, RPLP0, RPLP1, RPLP2, RPN1, RPN2, RPS10, RPS12, RPS13, RPS14, RPS15, RPS15A, RPS16, RPS17, RPS19, RPS2, RPS21, RPS23, RPS24, RPS27A, RPS28, RPS3, RPS3A, RPS4X, RPS5, RPS6, RPS6KA3, RPS7, RPS8, RPS9, RPSA, RSF1, RSU1, RTCB, RTN4, RTRAF, RUVBL1, S100A11, S100A4, S100A6, S100A8, S100A9, SAE1, SAMD4A, SAMHD1, SAR1A, SAR1B, SARNP, SARS1, SART3, SCG3, SCP2, SDHA, SDHB, SEC11A, SEC13, SEC23B, SEC24C, SEC61B, SEPTIN1, SEPTIN11, SEPTIN2, SEPTIN6, SEPTIN7, SEPTIN9, SERBP1, SERPINB1, SERPINB10, SERPINB2, SERPINB6, SERPINB8, SERPINB9, SET, SF1, SF3A1, SF3A3, SF3B1, SF3B3, SF3B4, SFN, SFPQ, SFXN1, SFXN3, SGSH, SH2B2, SH3BGRL, SH3BGRL3, SH3GLB1, SH3KBP1, SHMT2, SIGLEC9, SIRPA, SIRT5, SKP1, SLC25A20, SLC25A24, SLC25A3, SLC25A31, SLC25A4, SLC25A5, SLC25A6, SLC2A14, SLC2A3, SLC3A2, SLC75A1, SNAP23, SND1, SNRPB, SNRPD3, SNRPE, SNRPF, SNU13, SNX2, SOD1, SOD2, SPEN, SPOP, SPTBN1, SPTBN4, SQOR, SQSTM1, SRC, SRI, SRP14, SRRM1, SRRT, SRSF1, SRSF11, SRSF2, SRSF3, SRSF7, SSB, SSBP1, SSR1, SSR4, ST13, STAT1, STIM1, STIP1, STK10, STK24, STK25, STK3, STK4, STOM, STOML2, STRAP, STRBP, STX11, STX7, STXBP2, SUB1, SUCLG1, SUCLG2, SULT1A1, SULT1A3, SUN2, SURF4, SYMPK, SYNCRIP, TAF15, TAGLN2, TAGLN3, TALDO1, TANC2, TAP1, TARDBP, TARS1, TASP1, TBXAS1, TCEA1, TCIRG1, TCP1, TECR, TES, TF, TG, TGFB1, TGM2, THBS1, THBS2, THEMIS2, THUMPD1, TIGAR, TIGD5, TKT, TLN1, TLN2, TMED4, TMED9, TMEM109, TMEM33, TMOD3, TMPO, TMSB4X, TMX1, TNFAIP2, TNFRSF11B, TNKS, TOM1, TOMM22, TOP1MT, TOR1AIP1, TPD52L2, TPI1, TPM1, TPM2, TPM3, TPM4, TPP1, TPRKB, TPT1, TRA2B, TRAP1, TREML1, TRIM28, TSPO, TSSK4, TTBK1, TUBA1A, TUBA1C, TUBA4A, TUBA4B, TUBAL3, TUBB, TUBB1, TUBB2A, TUBB3, TUBB4A, TUBB4B, TUBB6, TUBB8, TUFM, TWF2, TXN, TXNDC17, TXNDC5, TXNL1, TXNRD1, TYMP, TYROBP, U2AF2, UBA1, UBA52, UBE2D3, UBE2I, UBE2L3, UBE2M, UBE2N, UBE2NL, UBE2V2, UBQLN1, UFM1, UGGT1, UGP2, UNC13D, UNC79, UPF1, UQCRC1, UQCRC2, USO1, USP5, USP7, VAPA, VARS1, VASP, VCL, VCP, VDAC1, VDAC2, VDAC3, VIM, VPS26A, VPS35, VPS4B, VTN, VWA3A, VWA8, WARS1, WAS, WASF2, WDR1, WDR82, WDR87, WWC1, XPNPEP1, XPO1, XRCC5, XRCC6, YARS1, YBX1, YES1, YWHAB, YWHAE, YWHAG, YWHAH, YWHAQ, YWHAZ, ZNF282, ZNF394, ZNF541, ZYX

Column: 41598_2024_56328_MOESM2_ESM.xlsx-T-Cell-gene_name
Genes (901): AARS1, ABCF1, ABHD14B, ABRACL, ACAT1, ACAT2, ACO2, ACSBG1, ACTA2, ACTBL2, ACTG1, ACTN1, ACTN2, ACTN3, ACTN4, ACTR2, ACTR3, ACTR3C, ADD1, ADH5, AHSG, AIFM1, AK2, AKAIN1, AKR1A1, AKR1B1, AKR7A2, AKR7L, AKT2, ALB, ALDH9A1, ALDOA, ALDOC, AMY1A, ANKRD11, ANKRD12, ANP32A, ANP32B, ANP32D, ANP32E, ANXA1, ANXA11, ANXA2, ANXA5, ANXA6, ANXA7, AP2M1, AP3B2, APEX1, API5, APOA1, APOA5, APRT, ARF1, ARF4, ARF5, ARHGAP25, ARHGDIA, ARHGDIB, ARHGEF1, ARHGEF11, ARL6IP5, ARPC1B, ARPC2, ARPC3, ARPC4, ARPC5, ARPC5L, ASAP2, ATAD2, ATIC, ATP5F1A, ATP5F1B, ATP5F1C, ATP5MF, ATP5PB, ATP5PD, ATP5PO, B2M, BAG2, BANF1, BAX, BCAP31, BCAS4, BICD1, BIN1, BKGD, BTF3, BUB3, C1QBP, CAB39, CALML5, CALR, CAND1, CANX, CAP1, CAPG, CAPN1, CAPN2, CAPNS1, CAPNS2, CAPZA1, CAPZA2, CAPZB, CASP1, CAST, CAT, CBR1, CBX3, CCAR2, CCDC144A, CCDC180, CCDC85C, CCT2, CCT3, CCT4, CCT5, CCT6A, CCT7, CCT8, CD22, CD3E, CD44, CD48, CD5, CD6, CDC42, CDC42BPB, CDK1, CDV3, CENPN, CEP152, CFL1, CFL2, CGGBP1, CHCHD2, CIRBP, CLIC1, CLTC, CLTCL1, CNBP, CNDP2, CNN2, COPB1, COPS4, CORO1A, CORO7, COTL1, COX6B1, COXFA4, CPNE1, CPNE3, CPSF6, CREG2, CRIP1, CRLF3, CRYZ, CS, CSE1L, CSK, CTSD, CUTA, CUTC, CYCS, CYRIB, DAZAP1, DBNL, DCD, DCXR, DDT, DDX1, DDX17, DDX39A, DDX39B, DDX3X, DDX3Y, DDX5, DDX6, DECR1, DEK, DENND2A, DES, DGKA, DHX15, DHX9, DIAPH1, DIRAS1, DLAT, DLD, DLST, DNAJB1, DNAJB4, DNM2, DRAP1, DSTN, DUXA, DYNLL2, ECH1, ECHDC1, ECHS1, ECI1, EDF1, EEF1AKMT1, EEF1D, EEF1G, EEF2, EHD1, EIF2S1, EIF2S3, EIF3A, EIF3E, EIF4A1, EIF4A2, EIF4A3, EIF4H, EIF5A, EIF5AL1, EIF6, ENO1, ENO2, ENO3, EPB41, EPHX2, ERP29, ESD, ESYT1, ETFA, ETFB, ETHE1, EVL, EWSR1, EZR, FABP5, FANCM, FBL, FERMT3, FH, FICD, FKBP1A, FLCN, FLNA, FLNB, FLNC, FMNL1, FUBP1, FUS, G6PD, GANAB, GAPDH, GBP1, GBP2, GBP5, GDI1, GDI2, GFAP, GIMAP1, GIMAP4, GIMAP7, GLO1, GLOD4, GLRX, GLS, GLUD1, GLUD2, GMFG, GNA12, GNA13, GNAI2, GNAI3, GNAL, GNAO1, GNAS, GNAT1, GNAT2, GNAT3, GNB1, GNB2, GOT2, GPI, GPSM3, GPX1, GRAP2, GRHPR, GSR, GSTK1, GSTM2, GSTM3, GSTO1, GSTP1, H1-1, H1-10, H1-2, H1-3, H1-5, H1-6, H2AC14, H2AC20, H2AC21, H2BC1, H2BC21, H2BC9, H3-3A, H3-5, H3C1, H3C15, H4C1, HADH, HADHA, HADHB, HARS1, HBA1, HBB, HBD, HBG1, HCLS1, HDGF, HDHD2, HFE, HIBADH, HINT1, HK1, HLA-A, HLA-B, HLA-C, HLA-E, HLA-G, HMGB1, HMGB2, HNRNPA0, HNRNPA1, HNRNPA1L2, HNRNPA2B1, HNRNPA3, HNRNPAB, HNRNPC, HNRNPCL1, HNRNPD, HNRNPDL, HNRNPF, HNRNPH1, HNRNPH2, HNRNPH3, HNRNPK, HNRNPL, HNRNPM, HNRNPR, HNRNPU, HNRNPUL1, HNRNPUL2, HP1BP3, HPRT1, HSD17B10, HSP90AA1, HSP90AB1, HSP90B1, HSPA1B, HSPA1L, HSPA2, HSPA4, HSPA4L, HSPA5, HSPA6, HSPA8, HSPA9, HSPD1, HSPE1, HSPH1, IARS2, IBTK, IDH2, IFI16, IL10RB, IL16, ILF2, ILF3, IMMT, IMPA1, INA, IQGAP1, ISG20, KARS1, KCTD12, KHDRBS1, KHSRP, KIDINS220, KIF15, KPNB1, LAP3, LASP1, LBR, LCK, LCP1, LDHA, LDHAL6A, LDHAL6B, LDHB, LDHC, LGALS1, LHPP, LLGL1, LMAN2, LMNA, LMNB1, LMNB2, LOC102724023, LRIT1, LSM2, LSM8, LSP1, LTA4H, LUC7L2, LYZ, MACROH2A1, MAGED4, MAPRE1, MATR3, MDH1, MDH2, ME2, MECP2, METTL15, MICAL2, MIF, MPDU1, MPI, MRTO4, MSN, MT-CO2, MTAP, MVP, MX1, MX2, MYH10, MYH11, MYH14, MYH9, MYL12B, MYL2, MYL6, MYL6B, NACA, NAGK, NAP1L1, NAP1L4, NASP, NBEA, NCALD, NDUFA13, NDUFA9, NDUFS1, NDUFS8, NDUFV1, NDUFV2, NEFH, NEFL, NEFM, NHERF1, NIPSNAP1, NLRC4, NMT1, NMT2, NNT, NONO, NOP56, NOP58, NPEPPS, NPM1, NUCLEOLIN, NUDT21, NUTF2, OR5F1, OSTF1, OTUB1, OVCA2, OXCT1, P4HB, PA2G4, PABPC1, PABPC1L, PABPC4, PACS1, PAFAH1B2, PAFAH1B3, PAICS, PARK7, PARP1, PAXX, PCBP1, PCBP2, PCBP3, PCDHA11, PCMT1, PDCD4, PDCD6, PDCD6IP, PDHB, PDIA3, PDIA6, PDXK, PEBP1, PFDN5, PFKL, PFN1, PGAM1, PGAM2, PGAM4, PGD, PGK1, PGK2, PGLS, PGM1, PGM2, PHB1, PHB2, PIP, PIP4K2A, PKLR, PKM, PLIN3, PLK3, PLPBP, PLS1, PLS3, PLXNA2, PLXNA3, PLXNA4, PMS2, PNP, POTEF, POTEJ, PPA1, PPA2, PPIA, PPIAL4A, PPIAL4H, PPIB, PPP1CA, PPP1CB, PPP1R7, PPP2CB, PPP2R1A, PPP2R1B, PPRC1, PRDX1, PRDX2, PRDX3, PRDX5, PRDX6, PRH1, PRKAR1A, PRPF19, PRPF8, PRPH, PRPS1, PRPS2, PRPSAP2, PSIP1, PSMA1, PSMA2, PSMA4, PSMA5, PSMA6, PSMA7, PSMA8, PSMB1, PSMB10, PSMB2, PSMB3, PSMB8, PSMB9, PSMC2, PSMC3, PSMC5, PSMC6, PSMD11, PSMD3, PSMD5, PSMD9, PSME1, PSME2, PTBP1, PTGS2, PTMA, PTPN6, PTPRC, PTPRCAP, PUF60, PURA, PYCARD, PYGB, RAB10, RAB11B, RAB12, RAB15, RAB1B, RAB30, RAB33B, RAB35, RAB37, RAB39A, RAB39B, RAB3A, RAB3C, RAB4B, RAB6A, RAB7A, RAB8B, RAC1, RAC2, RACK1, RAD23B, RAN, RANBP1, RANBP2, RAP1A, RAP1B, RASAL3, RBM14, RBM3, RBM39, RBM8A, RBMX, RBMXL1, RBMXL2, RBMXL3, RDX, RGS10, RHOA, RHOG, RHOJ, RHOQ, RNASET2, RNH1, RPA1, RPA2, RPA3, RPIA, RPL10, RPL10A, RPL11, RPL12, RPL13, RPL13A, RPL14, RPL15, RPL17, RPL18, RPL18A, RPL19, RPL22, RPL23, RPL24, RPL27, RPL27A, RPL28, RPL29, RPL3, RPL30, RPL32, RPL34, RPL36, RPL4, RPL5, RPL6, RPL7, RPL7A, RPL8, RPL9, RPLP0, RPLP1, RPLP2, RPN1, RPRD1B, RPS10, RPS11, RPS12, RPS13, RPS14, RPS15, RPS16, RPS17, RPS18, RPS19, RPS2, RPS23, RPS24, RPS25, RPS26, RPS27, RPS27A, RPS28, RPS29, RPS3, RPS3A, RPS4X, RPS5, RPS6, RPS6KA3, RPS6KA5, RPS7, RPS8, RPS9, RPSA, RRAGB, RRN3, RSF1, RTCB, RTRAF, RUVBL1, RUVBL2, S100A11, S100A4, S100A9, SAE1, SAMHD1, SAR1A, SARNP, SARS1, SDHA, SDHB, SEC11A, SEPHS1, SEPTIN1, SEPTIN11, SEPTIN14, SEPTIN2, SEPTIN6, SEPTIN7, SEPTIN8, SEPTIN9, SERBP1, SERPINB1, SERPINB8, SERPINB9, SET, SETSIP, SETX, SF1, SF3A1, SF3A3, SFN, SFPQ, SFXN1, SFXN3, SH2D1A, SH3BGRL, SH3BGRL3, SH3KBP1, SKP1, SLC25A16, SLC25A3, SLC25A31, SLC25A4, SLC25A5, SLC25A6, SMAD3, SMARCC2, SNRNP200, SNRPB, SNRPD1, SNRPD2, SNRPD3, SNRPF, SOD1, SOD2, SP100, SPEG, SPTAN1, SPTBN1, SQOR, SRI, SRP14, SRP9, SRSF1, SRSF10, SRSF3, SRSF7, SRSF8, SSB, SSBP1, SSRP1, STAT1, STAT5B, STIP1, STK10, STK3, STK32A, STK4, STOML2, SUB1, SUCLG1, SUCLG2, SUMO3, SUN2, SURF4, SYNCRIP, SYS1, TAF15, TAGLN2, TAGLN3, TALDO1, TANC2, TAP1, TAPBP, TARDBP, TCEA1, TCP1, TDRD15, TES, TET2, TET3, TFAM, TG, TGM6, THUMPD1, THYN1, TIMM13, TJAP1, TKT, TLN1, TMED4, TMED9, TMEM109, TMOD3, TMPO, TMSB4X, TMX1, TNFAIP8, TNP2, TOR1AIP1, TPD52L2, TPI1, TPM1, TPM2, TPM3, TPM4, TPX2, TRA2B, TRABD, TRAF3IP3, TRAP1, TRIM28, TSLIG3B, TSPO, TTC14, TUBA1A, TUBA4A, TUBA8, TUBAL3, TUBB, TUBB1, TUBB2A, TUBB3, TUBB4A, TUBB6, TUBB8, TUFM, TUT4, TWF2, TXN, TXNDC17, TXNL1, U2AF2, UBA1, UBA2, UBE2D3, UBE2I, UBE2L5, UBE2N, UBE2NL, UBE2T, UBE2V1, UFM1, UGP2, UMOD, UQCRC2, USP5, VASP, VCL, VCP, VDAC1, VDAC2, VDAC3, VIM, VWA8, WARS1, WAS, WDR1, WDR87, WIZ, XAGE2, XRCC5, XRCC6, YBX1, YWHAB, YWHAE, YWHAG, YWHAH, YWHAQ, YWHAZ, ZAP70
